Paper: PMC10683591
Source: Rummagene, which extracts columns of genes from supplementary tables. Genes are given as human symbols even where the study used another organism, and not in the table's order.

Column: aging-15-205179-s004.xlsx-Sheet1-Supplementary_Table_3_Hub_genes_list_of_MEmidnightblue_module
Caption: genes (GS value >0.3 and MM value >0.8) were finally defined as hub genes (**Supplementary Table 3**)
Genes (293): SLC16A3, ISG20, PHYHIPL, SH3GL2, JPH4, NECTIN2, CAPZA1, ARPP21, EVA1B, ANXA1, PLAT, KIFBP, LGALS1, TMEM35B, FUCA2, COL5A2, CASP8, KDELR3, GSDMD, YIPF1, GALNT13, CLIC1, PPM1L, GPX7, FLRT1, EMILIN1, BCL3, HDAC4, ITGA5, FKBP9, LATS2, FAIM2, TMED9, TPM3, AMER2, KIAA0040, PLP2, NTNG2, CLASP2, FN1, PLBD1, CNNM2, GLMP, CD248, GNG5, RAP1B, CHI3L2, ZYX, ADPGK, TUB, PLOD1, B3GNT5, MAPT, ABCC3, G0S2, DSCAML1, S100A11, RER1, FSTL1, FAM20C, FBXO17, COLGALT1, SLC10A3, NET1, EMP3, NNMT, ERI1, CASP4, OCIAD2, THRA, ACTN1, XKR8, TMEM214, BCL7A, TNRC6C, TES, FUT9, PTPN7, COL1A1, EDEM2, CHI3L1, PDIA4, C1R, KCNIP3, SDF4, SERPING1, TUBB6, SHISA7, ADGRE5, SLC39A1, FAM13C, SERPINE1, CADM2, ARHGAP18, DUSP26, TMSB4X, TGIF1, SNAP91, NALCN, SQOR, APOBEC3C, SPATS2L, CALU, GPX8, CALR, CCSER2, PINLYP, CTIF, CD276, SHC1, SERPINA1, TRAM1, TMSB10, DDOST, SLC66A3, CD63, CRTAC1, TMEM71, FRY, ADPRH, MSR1, CLCF1, FAM114A1, SLITRK5, ANXA5, NCAM1, TNFRSF12A, SOCS3, DNM3, CLEC5A, SMIM3, SCG3, MMP14, SLC30A7, ATP6V1G2, MCUB, MSN, PRICKLE3, SH2D4A, VASN, RBP1, TEAD3, ALDH5A1, FRA10AC1, TPM4, OSTC, TNFRSF1A, RBMS1, KCNB1, LOX, PDIA3, JPH3, CD151, IGFBP2, CISH, SPRY1, NAP1L3, SELENOF, PCOLCE, DNAJC12, RAB27A, CTSA, TUBA1C, DPYD, NAMPT, RUNDC3A, TIMP1, ZDHHC12, SRPX2, MYCBP, COL6A2, HFE, LIF, CALD1, MYL12A, TMBIM1, TARS3, TAGLN2, ELFN2, KDELR1, SLC2A10, IQGAP1, GNAO1, OGA, TNFRSF11B, RAB42, COL5A1, NTAN1, CARD16, CDH20, ZDHHC22, UPP1, REXO2, PYGL, SERPINH1, PHACTR3, PDPN, TMOD2, EFEMP2, MAP2K3, ADAM22, CD58, SLC43A3, ASB13, LAMC1, APOBEC3F, OMG, IKBIP, PLAU, APOBEC3D, GUSB, NOX4, TMEM230, SLC35A2, PIGT, PSMC2, ZMYND11, KDELR2, PPIC, ANXA2, SP100, TNR, GLA, PLEK2, FMOD, CASP6, GABBR1, ZNF25, FNDC3B, LDHA, KIF21B, SLC25A24, AKAP6, TMT1B, COL4A2, SEC24D, TEF, CSMD3, S100A4, ADAM12, PTX3, SERPINB8, VIM, APOBEC3G, LOXL1, HEXB, P4HB, MXI1, RDH10, RNF135, TNFAIP6, SAMD8, OSMR, RBSN, NUCB1, STEAP3, PHETA2, GLB1, NIBAN1, RAB34, DIRAS3, SYDE1, CDHR1, REPS2, COL4A1, FAM133A, IFNGR2, PLK3, GDF15, CRY2, PLCB1, ANG, FAM171A1, ATP8A1, TMEM255B, C1RL, VASP, AK2, LSP1, PDLIM1, P3H1, PLSCR1, PLAUR, BCL2L12, CAVIN1, RAB32, DAP, FABP5, BACE2, COL1A2, COL3A1, LGALS3, ARAP3

Column: aging-15-205179-s002.xlsx-Sheet1-Supplementary_Table_1_Genetic_composition_of_23_immune_signatures
Caption: abundance of each infiltrating cell was indicated by the enrichment scores calculated by ssGSEA (**Supplementary Table 1**)
Genes (23): PNOC, BLK, ADAM28, CCL21, MICAL3, SPIB, HLA-DOB, MS4A1, TNFRSF17, ARHGAP25, CLEC17A, CD38, CR2, TCL1A, CD180, CD19, FCRL2, CD27, BACH2, CD79B, AKNA, CLEC9A, GNG7

Column: aging-15-205179-s002.xlsx-Sheet1-Unnamed_1
Caption: abundance of each infiltrating cell was indicated by the enrichment scores calculated by ssGSEA (**Supplementary Table 1**)
Genes (25): TRAT1, BIRC3, DUSP2, CCR7, RTKN2, PRC1, PSAT1, ITK, BRIP1, ETS1, RGS1, CCL20, EXO1, KIF11, IARS1, CCL5, KNTC1, NUF2, SAMSN1, CCNB1, ESCO2, SELL, CCL4, AIM2, EXOC6

Column: aging-15-205179-s002.xlsx-Sheet1-Unnamed_2
Caption: abundance of each infiltrating cell was indicated by the enrichment scores calculated by ssGSEA (**Supplementary Table 1**)
Genes (26): CETN3, CD3E, ADRM1, PTRH2, CD3G, GZMH, GZMK, LCK, MPZL1, GZMA, CD37, GNLY, GEMIN6, AHSA1, GPT2, NKG7, IL2RB, CD69, C1GALT1C1, CCT6B, TIMM13, CD8A, ZAP70, PIK3IP1, CD3D, CSE1L

Column: aging-15-205179-s002.xlsx-Sheet1-Unnamed_3
Caption: abundance of each infiltrating cell was indicated by the enrichment scores calculated by ssGSEA (**Supplementary Table 1**)
Genes (30): RPS7, KLRF1, MPL, IL10RB, KRT80, CD36, AQP9, C1orf54, RPS9, MINPP1, CCL18, FABP5, LAMC1, LMNB1, ACP5, DBNL, CD209, CDK5, CARD8, RPS24, KLHL7, CD33, MFAP3L, BTN3A2, FADD, FABP1, CCL13, LCORL, MAPK7, LGALS1

Column: aging-15-205179-s002.xlsx-Sheet1-Unnamed_4
Caption: abundance of each infiltrating cell was indicated by the enrichment scores calculated by ssGSEA (**Supplementary Table 1**)
Genes (18): FCRLA, SP100, HVCN1, HLA-DQA1, NCF1, FCRL3, NIBAN3, HDAC9, TAGAP, RUBCN, P2RY10, TXNIP, CD22, ZCCHC2, FCRL1, CYBB, FCRL5, STAP1

Column: aging-15-205179-s002.xlsx-Sheet1-Unnamed_5
Caption: abundance of each infiltrating cell was indicated by the enrichment scores calculated by ssGSEA (**Supplementary Table 1**)
Genes (20): PLEK, MARCO, LRRC42, STAB1, CD72, CLEC5A, PTGIR, MNDA, ST8SIA4, MS4A6A, PELO, L1CAM, LIPA, FOXP3, PRSS23, CCL3L1, ITGA4, MMP12, LRP1, MRC1

Column: aging-15-205179-s002.xlsx-Sheet1-Unnamed_6
Caption: abundance of each infiltrating cell was indicated by the enrichment scores calculated by ssGSEA (**Supplementary Table 1**)
Genes (36): IVNS1ABP, SIGLEC7, RAE1, FGF2, CD84, MICA, DPP4, PDCD1LG2, CSF1R, NRP1, KIR2DL2, CDK5R1, SIGLEC9, CLEC4A, CD83, CLEC10A, NCAM1, PDCD1, SYNM, LGMN, CTSS, PRDX1, MC5R, TYRO3, CEBPA, CLIC3, RAET1E, GPR18, ADA2, B3GAT1, LRRC32, BCL6, CD200, CHST12, PDCD6, NCR2

Column: aging-15-205179-s002.xlsx-Sheet1-Unnamed_7
Caption: abundance of each infiltrating cell was indicated by the enrichment scores calculated by ssGSEA (**Supplementary Table 1**)
Genes (76): GAB3, CHRM3, DUSP14, TRAF3IP2, DAB1, ADAM8, ITGB4, RYR1, CD6, CD59, TRAF1, GFPT2, CD151, GATM, DOC2B, CD70, DLEU7, HSD11B1, CD53, SIGLEC10, CD47, MAN1B1, CD96, SH3KBP1, EMP1, ICAM3, SAV1, CD48, F12, METRNL, COL23A1, HUNK, GREM2, RGS16, B3GALNT1, BBS12, CD52, SELE, FCGR2C, SKAP1, GPR25, MMD, TIGIT, STAC, AHCYL2, RETREG1, MDH1, IGF2, CALD1, COL4A4, SIT1, TNFRSF1A, ENC1, FURIN, RCSD1, IRF1, ZEB2, MOCOS, CD7, CFHR3, COL5A3, TBX21, HTR2B, ALCAM, LTC4S, HAVCR1, CD68, IL12A, P2RX5, SLC35B3, THUMPD2, SELP, TLR8, BST1, CLEC7A, FBXO30

Column: aging-15-205179-s002.xlsx-Sheet1-Unnamed_8
Caption: abundance of each infiltrating cell was indicated by the enrichment scores calculated by ssGSEA (**Supplementary Table 1**)
Genes (27): ILDR1, IL17F, C2CD4A, DRC2, ADAMTS12, C2CD4B, CAMTA1, ANKRD22, PTGDR2, CCR9, IL17C, IFT80, CA2, IL17A, CD40, CEACAM3, ABCB1, B3GALT2, IL17RC, IL17RA, SH2D6, IL17RE, LONRF3, ANK1, ABCA1, IL23A, TNIP2

Column: aging-15-205179-s002.xlsx-Sheet1-Unnamed_9
Caption: abundance of each infiltrating cell was indicated by the enrichment scores calculated by ssGSEA (**Supplementary Table 1**)
Genes (29): LAIR2, RNF125, GNAI1, RAB27B, IL26, GSTA4, EVI5, DHFR, PDE4B, DUSP6, TMPRSS3, GATA3, PHLDA1, CXCR6, BIRC5, LAMP3, HELLS, CENPF, DLC1, RBMS3, CDC7, ASB2, OSBPL1A, DAPK1, CDC25C, CSRP2, PLA2G4A, NRP2, DNAJC12

Column: aging-15-205179-s002.xlsx-Sheet1-Unnamed_10
Caption: abundance of each infiltrating cell was indicated by the enrichment scores calculated by ssGSEA (**Supplementary Table 1**)
Genes (35): SIGLEC5, TNFRSF6B, CCNA1, NOS2, VNN2, CLEC4C, TNFSF14, CCL3L3, TREML4, SLAMF9, CAPG, BCL2L1, TNFAIP2, RAB1A, TREML1, SRA1, SPCS3, UBD, SNURF, TREM1, HLA-DQA2, RHOA, ATP5F1B, XPO6, C1QC, ATP5MG, SLC25A37, SLA, C1QB, ACTR3, CD207, CD302, ATP6V1A, ABCD1, CEACAM8

Column: aging-15-205179-s002.xlsx-Sheet1-Unnamed_11
Caption: abundance of each infiltrating cell was indicated by the enrichment scores calculated by ssGSEA (**Supplementary Table 1**)
Genes (37): BCL11B, CSTA, CDH3, KRT86, ENTPD5, DCAF12, EIF3M, HS2ST1, SMCO4, CREB3L4, DYNLL1, GATA2, ELMOD3, FST, HS3ST1, HOXA1, CTPS1, COX7A2L, NAA16, TOGARAM2, CDHR1, HDGFL2, CSNK2A2, CTSD, CSF1, GPR137B, ABAT, METTL21A, CYP27B1, HDC, MYL6B, CSTB, MLST8, HEY1, GMPR, C5orf15, CLIC2

Column: aging-15-205179-s002.xlsx-Sheet1-Unnamed_12
Caption: abundance of each infiltrating cell was indicated by the enrichment scores calculated by ssGSEA (**Supplementary Table 1**)
Genes (16): KIR2DS5, GPRC5C, KIR2DS1, HLA-E, RPL37A, PORCN, UPP1, AKR7A3, CYP27A1, PSMC4, IL21R, NOTCH3, KIR2DS2, GRIN1, DDX55, DYRK2

Column: aging-15-205179-s002.xlsx-Sheet1-Unnamed_13
Caption: abundance of each infiltrating cell was indicated by the enrichment scores calculated by ssGSEA (**Supplementary Table 1**)
Genes (16): PDE6C, IRAG2, RRP12, GPR183, GIPR, PKD2L2, GPR65, DAPK2, NR4A3, P2RY14, FOSB, IL5RA, ST3GAL6, DACH1, DEPDC5, ADGRE3

Column: aging-15-205179-s002.xlsx-Sheet1-Unnamed_14
Caption: abundance of each infiltrating cell was indicated by the enrichment scores calculated by ssGSEA (**Supplementary Table 1**)
Genes (23): AMT, SLC18A2, INPP5F, CSF3R, ALDH9A1, ARL1, ACADM, ATP5F1A, RAB38, CLTB, RDX, AHCYL1, ALDH3A2, AMPD2, ATIC, RRAGD, ALOX15, LILRA5, ALDH1A2, PLAU, CAPZA1, TACSTD2, C1orf162

Column: aging-15-205179-s002.xlsx-Sheet1-Unnamed_15
Caption: abundance of each infiltrating cell was indicated by the enrichment scores calculated by ssGSEA (**Supplementary Table 1**)
Genes (33): CD4, SLC15A3, FZD2, CCL26, EIF4A1, C5AR2, GASK1B, CRYBB1, FES, HRH1, FRAT2, FRMD4A, NME8, FPR2, IGSF6, CNR1, AIF1, WNT5B, CD300LB, EIF1, CCL1, RNASE2, BASP1, CCL23, CNR2, MS4A2, NPL, FPR1, HK3, VNN1, GPR27, CCL14, HNMT

Column: aging-15-205179-s002.xlsx-Sheet1-Unnamed_16
Caption: abundance of each infiltrating cell was indicated by the enrichment scores calculated by ssGSEA (**Supplementary Table 1**)
Genes (17): CPA3, PTGS2, ADAMTS3, CTSG, EGR3, RNASE3, CMA1, ITGA9, SIGLEC8, FTL, CPM, PILRA, ARHGAP15, FCN1, HSPA6, SLC6A4, S100A4

Column: aging-15-205179-s002.xlsx-Sheet1-Unnamed_17
Caption: abundance of each infiltrating cell was indicated by the enrichment scores calculated by ssGSEA (**Supplementary Table 1**)
Genes (20): CD14, FERMT3, CCR2, CXCR4, PTGES2, FCGR3A, S100A8, FCGR2A, PTGER2, ITGAL, PSAP, ITGAM, IL18BP, CD86, S100A9, GPSM3, IL4R, PARVG, FCGR2B, CD2

Column: aging-15-205179-s002.xlsx-Sheet1-Unnamed_18
Caption: abundance of each infiltrating cell was indicated by the enrichment scores calculated by ssGSEA (**Supplementary Table 1**)
Genes (20): ANXA5, IKZF1, MARCKSL1, ASGR2, TEX264, CD1D, MMP15, PQBP1, TMBIM6, PNPLA6, ASGR1, UPK3A, CTBS, DAZAP2, ATP6V1B2, MBP, HIVEP2, ACTG1, CFL1, CFP

Column: aging-15-205179-s002.xlsx-Sheet1-Unnamed_19
Caption: abundance of each infiltrating cell was indicated by the enrichment scores calculated by ssGSEA (**Supplementary Table 1**)
Genes (33): AXL, FUCA1, FASLG, CTSZ, CYRIA, FSTL1, DAXX, FN1, FGF18, BCL2, ERBB3, FCGR1A, FZR1, LDB3, CYTH1, CRTAM, DPYD, CSF2RA, FUT5, LST1, CDC5L, DLL4, BST2, CDH2, GBP3, GLS2, IGFBP5, GRB2, DGKH, KANK2, CXCL1, F11R, AKT3

Column: aging-15-205179-s002.xlsx-Sheet1-Unnamed_20
Caption: abundance of each infiltrating cell was indicated by the enrichment scores calculated by ssGSEA (**Supplementary Table 1**)
Genes (44): KLRC1, TREM2, CREB1, FOSL1, CNPY3, CD109, SPP1, CLEC1A, THBD, KIRREL3, KIR2DL1, KDM4C, CSF2, HSPA4, SLC7A7, CD101, VCAM1, CRTC3, CNPY4, LAMP2, NFATC2IP, MICB, CCDC88A, KIR3DL2, UBASH3A, HSPB6, ADGRE1, YBX2, ICAM2, ITIH2, PDPN, KIR3DL1, FUT4, KIR2DL3, TSLP, CRTC2, NCR1, BTN2A2, ISM2, SDCBP, KIR2DS4, KLRG1, LILRB5, IL32

Column: aging-15-205179-s002.xlsx-Sheet1-Unnamed_21
Caption: abundance of each infiltrating cell was indicated by the enrichment scores calculated by ssGSEA (**Supplementary Table 1**)
Genes (17): MAK, S100A12, HAL, FFAR2, TNFRSF10C, CDA, CXCR2, CASP5, CXCR1, INKA2, STEAP4, MGAM, APOBEC3A, CREB5, MMP25, CHST15, BTNL8

Column: aging-15-205179-s002.xlsx-Sheet1-Unnamed_22
Caption: abundance of each infiltrating cell was indicated by the enrichment scores calculated by ssGSEA (**Supplementary Table 1**)
Genes (32): DAB2, PHRF1, NUCB2, MAGED1, MSRB1, ITGA2B, CBX6, EMP3, IGF1, FCAR, ABTB1, CD300LF, GABARAP, TMED2, ENG, PDIA4, KRT23, DDX17, KLHL21, RNF141, PROK2, IDH3A, SERTAD2, OFD1, SEC14L1, RETNLB, HIGD1A, OGT, GPX1, IL3RA, SIRPA, RALB
